Paper: PMC5944171
Source: Rummagene, which extracts columns of genes from supplementary tables. Genes are given as human symbols even where the study used another organism, and not in the table's order.

Column: 13104_2018_3384_MOESM3_ESM.xlsx-rs2569693-Unnamed_1
Caption: of DNA Elements [16] to confirm TF binding at SNP locations. This analysis identified **3**  Additional file 3: Table S3. Description of phenotype-nucleotide polymorphisms (SNPs) predicted to influence transcription of the human ICR gene
Genes (8): CHD2 E2F6 ELF1 FOXA1 HMGN3 MAX MXI1 ZNF263

Column: 13104_2018_3384_MOESM3_ESM.xlsx-rs281439-Unnamed_1
Genes (13): BHLHE40 E2F6 FOXA1 HMGN3 IRF1 MAX MXI1 TBP TCF12 USF1 USF2 YY1 ZNF263

Column: 13104_2018_3384_MOESM3_ESM.xlsx-rs281440-Unnamed_1
Genes (6): EGR1 GATA2 IRF1 SRF TBP ZNF263
